Paper: PMC8463073 (part 2 of 2)
Gene lists read by software from the paper's tables and supplementary files (Rummagene). Names were converted to human gene symbols, whatever the organism studied; row order is not kept.

Column: elife-67964-supp2.xlsx-Taf7_K567_downstream-Unnamed_12
Caption: respect to Pol II levels in the indicated cell lines are given in the **Supplementary file 2**  Table of Taf7 and Med26 downstream and at transcription start site (TSS)
Genes (419): LAX1, C6orf136, H3-5, C9orf72, RNF4, TNNI3, DCLRE1B, RAP2C, NRBP1, RTN4RL2, IL12RB1, DDR1, IL18RAP, AOC1, DGKA, C1GALT1C1, FCN3, STX3, MAP2K1, CNOT2, H1-6, TIMM44, ZBTB2, ADGRE2, B3GNT4, KYAT3, GABPB2, TREX1, CTDSPL2, TMEM231, TMEM80, CACUL1, RECQL4, IFT57, EML3, GPD1L, ZNF652, SPTBN2, ZMYND11, AGER, MCIDAS, BCAR1, SLC40A1, RNF125, IDH3G, SPAST, RNF103-CHMP3, COA4, CEBPD, SUSD1, GP6, TMEM237, DHRS12, PRSS21, PARP12, CMTM6, COX6B1, WDR13, MBNL1, NOL4L, TYMS, PTPA, CKMT1B, DSC2, MCM5, COLGALT1, LSM12, ARL17B, SLC25A19, PACRG, ZFYVE9, SLC49A3, SMAGP, LONRF3, RRP9, TAF9, SNX24, KNL1, AFG3L2, IKBIP, WASHC1, GEMIN8, CAMKK1, SLC26A1, ZNF423, PIK3CG, IFT122, ROM1, PDGFA, PANO1, CNDP2, PRR14, SPATS2L, SLC16A5, IL15RA, STK25, CEP290, XRCC6, ADIPOR1, MUTYH, CYB561, LIG1, SLC39A8, MRPS7, FHIP2B, LIG3, HNRNPA3, NDUFS7, ARL6IP4, MBD3, PPP5C, AVEN, DUS3L, BRAF, ALDH3B1, TMEM115, GNG10, ACSL1, POLR3B, RAB43, PSMG3, STRADB, RIMKLB, CATSPERG, ID2, SUDS3, PHLDB1, CPSF7, RAB8A, POLR2H, ELAC2, ATP2A1, PRMT5, LYSMD2, CRTC2, TMEM9, TRIM59, SRGAP2B, UPF2, ZNF93, RAB36, TOP1MT, HEYL, MAN2A1, TIMM9, BRD8, CCRL2, TAF11L5, SLAIN2, SH3BP2, MYCL, TARBP2, BABAM2, TRIB3, TMEM102, MAU2, GABBR1, LRP10, NFYA, ATL3, FAM216A, BYSL, DIPK1B, BCAP31, TDRD7, ABHD2, PLEKHJ1, PAN2, PA2G4, ELF3, RSL24D1, SLF1, ATOH7, PPM1K, DNAJB14, TMEM191C, DNAAF2, GPR85, ZIC5, SLC16A3, IRF5, RIMBP3, CERS4, HDC, OTX1, INO80, SRRM1, CHKB, TFEB, PSMD13, ETFDH, C19orf47, HINT3, CNIH4, RAB8B, SNUPN, LSG1, ZNF420, PPP1R37, ZFAND6, GATAD2A, CUL1, NIPSNAP3A, PRKAR1B, CPOX, COMMD7, MIF, BFAR, ZBTB10, ABI2, CLASP2, BTBD8, PDAP1, PUM3, DNAJC4, IQCB1, KDM6B, PFN1, CDHR2, GLUD2, TMOD2, POLR1G, IFT70A, SNRPD2, ZFP69B, FRG2C, ZNF32, ZNF18, CSTF1, LIN52, PPP1R27, APRT, ZDHHC9, RDH14, ZNF442, N4BP3, ADAM10, MDK, SH3BGR, ACSM3, CRY1, KDM2B, VHL, DIMT1, IGSF8, CHCHD2, GSR, CORO1B, KISS1R, GABARAP, FLII, ENOPH1, BRAT1, NR2C1, NAV1, ZFYVE1, ITFG1, CLSTN3, HMGN3, RAB11B, DEUP1, SLC49A4, PSMC4, SHOX2, CCDC88B, ZHX3, ZNF687, NLRX1, RALGDS, ARMC8, NTAN1, ZNF324B, ZNF384, GAD1, CDC123, NEDD4L, SLC7A5, MXI1, MLKL, BCL6, INHA, TIMM50, C15orf61, PRELID3B, PAK1, ANKRD39, TMEM143, OSGEP, ESRRA, AP2S1, FAM234A, ESCO1, SNX12, TK1, ATP6V0D1, SMCO1, SAFB2, C19orf12, TXNDC2, DHX33, SLC25A22, EIF2S1, TRIP12, AAMP, EEF1AKMT1, ALKBH7, SCAP, DENND5B, SUPT16H, DYM, PPM1J, NUDT13, UBA5, PSEN2, RNASE4, OXSM, BRCA1, PCSK9, UBQLN1, PCGF5, NVL, XIRP1, HDAC8, NALF1, ZNF337, FAHD1, NR2C2, EMD, STK36, DNAJC14, PPT2, TMLHE, SKAP2, SKA1, MOAP1, PRPF8, ADRM1, SSR4, SYNJ1, PSMG4, BCOR, RBMXL1, WWOX, ANKLE1, LRRC23, KIF21B, TRIM3, CCT3, PPP1R3E, HOXB7, ARMH3, CUEDC2, SPG21, RIT1, KCTD13, SLC25A33, KHNYN, ASPDH, DCAF12, ST6GALNAC6, MSL3, HERC3, HOXB9, MUS81, TMEM98, HGSNAT, BORCS8, AHCY, XKR8, NCLN, PTGS1, ACSL4, SH2B2, HYAL2, XPNPEP1, TSPAN12, ATP6V0E2, VCF1, B9D1, SACK1H, PLD1, EVI5, QDPR, TXN2, LAMB4, ANXA2R, NCBP1, DNAH3, EIF2S2, ARRDC4, PRMT3, UVSSA, CD63, LAMTOR1, RBCK1, TFAP4, USP2, PHLDB3, DDI2, ZNF785, DCAF4, PDCL3, H3C3, CTDSP1, C3, DEF8, SPTA1, C1orf54, TSKU, ADAMTS3, C1orf35, PSMG1, GLIS2, JADE2, EIF2B4, COA6, SLC25A11, NEDD8, DDOST

Column: elife-67964-supp2.xlsx-Taf7_K567_downstream-Unnamed_15
Caption: respect to Pol II levels in the indicated cell lines are given in the **Supplementary file 2**  Table of Taf7 and Med26 downstream and at transcription start site (TSS)
Genes (1463): NPC1, ARAF, MINK1, TIGD2, LAMTOR5, MAP1S, EME2, HNRNPDL, LIPT2, ERICH6, KBTBD4, SEMA7A, BIRC2, CMC4, ATP2B4, RPS5, MOGS, ZNF561, RFXANK, TMEM63A, LRRC25, LBR, PMAIP1, OSBPL9, CHMP3, ARMC10, TEDC1, GLOD4, MRNIP, ZNF692, AMD1, NR1D2, TBC1D5, PPID, NR1H2, ZNG1B, CEMIP2, LZTR1, PXK, TATDN1, CCDC150, OAT, DCTN6, NCSTN, LSM7, WDR36, MAP1B, ADGRF3, CEP135, PIK3C3, MPZL1, CCDC91, REXO2, GBGT1, GOLGA4, SWSAP1, LRRC71, BIRC6, ZNF75A, AKT1S1, SCAMP2, PIH1D2, TRIM44, JKAMP, STAT5A, IKBKE, C22orf23, STX18, ZNF784, ZNF696, TAF6L, SIRT1, ZNF296, PANK4, RITA1, IFIT3, ATG13, ZNHIT1, CLHC1, CPLANE2, RBM15B, ZNF562, ZNF747, HDAC3, AP5S1, ZNF184, CYP3A5, FEZ2, ZNF681, DPYSL2, APC, MGST2, LYL1, ZNF688, MMP19, ACAD11, PTPRU, PABIR1, ARPC1A, UBE2D4, ADNP2, RTL8A, KPTN, MDC1, CDNF, PKP4, NDC80, KREMEN2, CASD1, TMCC2, HEXIM2, TARBP1, SPPL2B, PSPC1, AFF4, ZNF778, ELMO2, FURIN, ECHS1, ATXN7L1, H4C2, TIGD6, SLC38A9, RPAIN, HASPIN, DDX6, ZSCAN22, UBB, MTMR6, ITGB3, ARHGAP18, DHX16, EEPD1, APOBEC3F, DPM3, HFM1, RFPL4B, ZNF33B, NPM1, FBXW2, H2AC19, ACBD3, KDM4D, SSNA1, NKIRAS2, KEAP1, TRIM25, TSPAN10, CCDC57, REST, MED1, SLC29A1, RBM34, ZNF69, PKMYT1, FNDC4, AGBL3, ADD1, HDHD2, EIF2B1, MR1, UBXN7, HSP90AB1, CNNM3, TAL1, EED, SPOP, UBE2V2, MKNK2, FBXO8, SLC75A1, SMDT1, ENDOD1, CNR2, DRG2, LRRFIP2, MFSD1, LDAH, BTN3A3, CRACR2B, ITGAV, CAGE1, RBM20, IER5, POFUT1, CYB5D2, RPL13, SP6, PIGBOS1, ALDOA, FZD9, FXN, BKGD, AZIN2, PTMA, DYRK3, FBXL8, CCDC85B, LRRC46, AGL, SMG9, ITGB5, SMIM14, IL6, SLC25A12, KCTD3, COMMD3, TMEM18, CLEC18B, TRIAP1, RMND5A, MED13L, CKLF, LPIN1, TRIM39, LIN9, MANEAL, USP48, FIBCD1, MILR1, MRPL42, EFHB, CHML, COA3, ZDHHC13, BTBD2, WDR27, TESC, RANBP2, SERTAD3, CUL2, TXLNA, LTK, LIN54, CTSD, NSMCE1, DPH6, CLNS1A, H3C12, DHX57, TST, SPI1, PPM1G, C12orf60, ZBTB14, DVL2, FPGT, BDP1, URI1, FKBP7, MYO18A, HERPUD1, CDC37L1, TMCO1, APBB3, DCLRE1A, CCDC74B, PAGR1, GALNT5, MYEOV, TSNARE1, TAPBP, TSPYL1, FOXJ3, AGFG1, SMIM19, DSG2, ZNF106, ABITRAM, CCDC87, H3-3B, MTERF4, BAIAP2, RPL28, CATSPER1, MFHAS1, IPPK, MFSD8, AUNIP, PARP4, SLC35F6, ZNF813, NAXE, GLMN, TEX9, ARL15, ZFP1, SNX3, MAP2K5, MSX1, MPHOSPH9, ERCC6L, H4C1, LRSAM1, TSR3, MTHFSD, ZKSCAN3, SPIN3, HECTD4, MAPK6, TOPORS, DRC7, EGR1, CSNK1D, REPS1, TTC21A, HAT1, PLEKHG4, LRRC47, TMEM120A, PLEC, FLVCR1, KCTD7, ACHE, PNPLA4, RNASEL, SCLY, TAF10, SLC15A4, WDR54, KAT5, TGOLN2, LRRC57, KLHDC2, UBE2E1, FGF2, RNF11, GALNT12, USP5, ITSN2, TMEM217, SLC25A13, H3C15, CHUK, CRYL1, HAUS2, SNX33, EYA3, THUMPD3, CCDC116, METTL2B, ZNF721, DHRS1, TSACC, CHURC1-FNTB, WIPI2, TMEM177, CTIF, IQCE, GMCL1, TBX19, LPAR5, MRPL43, IL27RA, REM2, PPIL2, NUP214, ZNF770, IMP3, PPT1, DENND6A, RABEP1, ENDOV, SMIM20, RIOK1, DDX11, G3BP2, PURA, CENPX, H2BC4, TNFRSF10A, OTULIN, TIGD3, NPRL2, AKR1E2, IFITM2, H4C15, RAB26, ZMIZ1, OPLAH, RAB21, RCE1, POLR1E, COPS8, GNL3, ACIN1, TMEM68, TRPC1, SNX6, ATP5PB, RHAG, CHMP2A, PDE4DIP, MSANTD2, SEC11A, GIPR, CREBL2, STMN1, LACTBL1, ANO8, ALG9, NCBP2AS2, DPM2, NAA16, H4C8, TRAPPC13, HPS4, CCDC6, FAAP24, CD33, INKA2, LMF1, CD24, BCL2L2-PABPN1, WASHC2C, NELFE, TIMELESS, PAFAH1B3, ESYT2, CLCN7, RIPK1, BPNT2, EIF4E2, VCP, TMEM179B, CEP70, NHEJ1, ARHGAP4, NEU3, PRPF38A, DOK3, VAMP8, SLC2A1, SAMD15, DHRS11, CNTROB, TRIP11, SCYL1, OLA1, TTI1, FLOT2, ITPRIPL1, MCRIP1, KIF13B, COA7, MRPS27, MMGT1, GSDMD, ZNF571, TMEM72, DGAT2, SLC38A7, BEND6, EXT1, KDM1A, SMYD3, HEY2, TNF, KCTD20, DNAL1, GPANK1, METTL4, SZT2, NEURL2, ART5, CFLAR, SMG8, TGFB1I1, ZNF248, UBE2H, CKB, RNF130, SIAH1, RNF113A, KIF17, RNF138, NMRAL1, POLE4, USP1, RPL15, AKR1A1, ZDHHC17, SERAC1, FBXO21, SHF, SLC5A6, CFAP119, LRCH1, MED11, RPUSD4, CFB, ZFP64, CIAPIN1, SPTY2D1, XRN2, TRAPPC5, SERPINH1, NOS3, SETD4, CTHRC1, CENPB, ATP6V0E1, RAB24, TIRAP, TPBGL, TREML2, MAPK7, MPHOSPH8, MTPAP, OAF, CASP10, WSCD2, YIPF3, ZFAND2B, DDX20, ULK1, TGM2, ZNF391, GGTLC2, ZSCAN30, TBC1D4, H4C4, LAGE3, SOSTDC1, PIGH, NDUFB1, PPP4C, SERF2, GET1-SH3BGR, VMP1, XPC, NUDT1, SMARCD2, VPS37D, NIT2, CCDC8, POFUT4, NFYC, MOCS2, NSMF, ABHD8, RCC1, DNM1, SLC35A2, DEDD, SLIRP, JRK, RMDN3, MEIG1, VPS25, RSPH3, ASH2L, FAM229B, DMWD, PHF20, RASL11B, GOLPH3, HAUS8, ULK3, ZWILCH, SETMAR, H3C10, GALNT4, HEBP2, DBI, ARMC5, TMF1, DNAJC30, CEBPZ, RPUSD2, NUDCD3, IFT56, ROPN1L, ANAPC1, TXNDC15, AQP11, RPL14, CNOT8, MAGEA3, PRMT2, PDXDC1, SDC4, HBD, N4BP1, SP3, MMP17, FANCL, HSD17B6, NCAPH, TEX54, TCEAL9, FSAF1, CSF1, RALA, CXorf58, TECPR1, BUB1, NRN1L, H3-7, QPRT, KLF10, TET2, CHMP6, CFAP57, GLB1L, PRMT7, IFT80, SNAPC3, NEDD1, CENPE, DDHD2, ARPC2, AKAP11, PARP9, MYBL2, IRF3, CHRAC1, GPR37L1, SPIDR, RTN4IP1, APPL2, SMARCB1, B3GLCT, NDUFAF1, PLAGL1, KCTD11, ZNF66, H2AZ1, AP1M1, DNAJB4, THY1, MRPS12, ARFGAP1, EMC2, TSG101, PTEN, MLST8, TUBB1, SENP6, FDX1, DENND4C, ZNF33A, NDOR1, CAB39, DYNLT2B, UNC50, ZC3H14, PLSCR3, NDUFB9, AAAS, MTMR1, ZSCAN26, COMMD5, APOL1, ZDHHC7, GNPAT, ATG14, INO80C, THADA, WSB2, MAPK3, GNPDA1, PAPSS1, TEX22, ZNF771, YIPF2, ZNF517, SP100, PLCB3, TXNDC17, FOXP1, APOC1, ATAD3B, INTS3, IL10RA, ELOA, STK16, UBC, LY6G6F-LY6G6D, FAM180A, VDAC3, MIX23, RAD9A, PSMA4, ALDOC, YAE1, CYBA, PPP1R35, PIAS2, QSOX2, KGD4, XTBD1, LIN7C, RAB2A, WDR53, ETFBKMT, IFRD1, GADD45G, MED18, ASB8, COQ5, C14orf119, SERPINB6, NIT1, GBE1, FBXO22, BRPF3, CRPPA, CATSPER4, SPOPL, GEMIN7, NDUFS3, TOB1, ATG2B, CSKMT, RNF166, SLC6A9, ITPA, RLF, TMEM147, USP25, PCNT, RNASET2, PSMA2, PWP1, PRKAR1A, NDUFB5, DIRAS3, MTSS2, JADE1, GTF3C6, UBE2W, MAPDA, TMEM50A, GALT, TNKS2, STOML1, RPL31, DNAJC1, TWF1, SLFNL1, INTS5, ATF7IP2, OR4F17, ATOX1, GOLGA1, POGLUT3, TUBGCP2, PAIP1, TOPBP1, CLDN12, CDPF1, NCAPD2, TMEM181, CCT6B, TUBB4B, TRIM4, ATP6V1E1, TTPAL, SKIC2, RAD51C, EMC10, PIWIL4, DAZAP2, DUSP18, SLC35F5, PIK3R1, IGHMBP2, UNC13B, MMP9, GATA1, PHB2, CDC50A, DNASE2, STAT1, RPL37A, NIBAN1, SDF2, ZNF843, DNAJC27, NFATC2, IFI30, SPDYC, TRIM7, PDK1, PGAM5, ZFP36, NCR3LG1, NEK8, MACROH2A1, URGCP, RPS8, ALDH5A1, MAN2A2, RECQL5, TMEM168, GDF9, RSL1D1, NIF3L1, SPHK2, H3C2, ZNF436, USP16, ILK, DNAJB12, H2AC12, B9D2, DCTN4, ZNF22, NPRL3, AP3S1, KIF3C, NT5C, SLC2A3, FOXD2, PSMD2, OR4F5, C6orf89, EIF2AK2, BOLA2B, C3orf18, MINPP1, COQ10A, FAM161B, ZNF583, KANSL1, STK11IP, MTFR1L, YY1AP1, GRHL1, ZNF710, ITPK1, SAMM50, RNF114, GK5, ELK4, CACFD1, TRAPPC2, SUPT6H, HAUS4, FDFT1, TOR3A, H4C5, MECR, VWA1, NAA25, ZNF713, WFDC3, RAB5A, AK9, CDC25C, SEMA4C, ORC5, VWA7, SRR, CDC16, PTGFRN, DDX1, SNU13, RBM8A, DNAH7, NDUFA7, SLC33A2, SGF29, SH2B1, LIMA1, XRRA1, SETD7, ZNF557, TRAF3IP2, SMAD3, MYL12B, GALNT6, MAN1A1, SYCE2, CISD2, IMMT, ZNF777, PUF60, KRT10, DISP3, SAR1B, MPV17, ENDOG, CDCA5, CFAP210, DPP7, THOC1, RRP36, ACSF2, TMEM165, LTV1, FIS1, DUSP1, PEF1, APLP1, ZCRB1, MFAP3, RLN3, COX16, SPATA1, NT5M, F2RL3, GABPB1, SRP54, CYB5R3, TMEM39A, BICRA, BRAP, STX17, SMC5, H4C14, CEPT1, C2orf68, MAN2C1, TUT4, DCPS, DDX19B, TTC14, CCDC121, SIKE1, SKP1, RIOX1, CD3D, DRC4, EMC3, ATF6B, BOLA2, TMEM126A, PYCARD, VDAC1, GCFC2, PPHLN1, GTSF1, DLAT, ST3GAL4, EPM2A, EXOG, SOCS2, GOLGA6L7, GRAMD1A, GSTP1, CTNNA1, KIF3A, C16orf46, COPG1, SREBF1, ATP6V1H, ZNF333, TSPYL4, KEL, DRAM1, CHTF8, TMOD1, ZNF257, TATDN3, FANCC, NSUN6, HEXD, DNAJA2, GINS3, SMARCA4, NXF1, BMI1, TRAPPC4, ETV1, SNRNP35, SHARPIN, MDH1B, MAML3, NHLRC4, REEP3, PDZD11, FCHSD1, TTC32, KRIT1, CCDC9, STAU1, DNALI1, WDR89, PHKG2, ZBTB4, MRRF, C8orf82, ZP3, KLHL7, AFF1, EBAG9, BEX4, GTF3C3, ATXN2, EXOSC9, DAB2, DIPK2A, KIAA0753, SPRYD4, PRKAG1, FBXO7, ABHD17A, ATG9A, DGCR6L, TMEM268, UBE2J1, REX1BD, SEC22B, ZNF626, C11orf58, CMPK1, INPP5K, NFKBIE, PIGB, USP11, CENPP, ASCC3, KIAA1586, ZNF619, ZCCHC9, RAC2, TSPAN3, USP8, ANAPC15, ENO1, GRINA, FARP2, CIP2A, ACD, TPM4, GAS2L3, PAFAH1B2, TSLIG2, MBD1, PPIL4, ATP5MG, RRAGC, OTUD6B, LAPTM4A, VPS37A, TBXA2R, WDR82, SLC39A11, ME1, RAB40C, LYRM1, CPTP, TMEM64, SIRT7, NBN, MRPL48, YIPF6, NEIL2, UBL5, ZGPAT, TUT1, AIFM1, IRAK4, NDUFA8, HIP1R, HMGA1, SYCP2L, TAX1BP3, ZNF507, JUND, TRAPPC12, GPR107, SFT2D1, C17orf75, B3GNT8, TRPA1, CCDC157, MACC1, DIS3L, GARIN5A, NUP188, ANAPC13, PROCA1, GAPDH, ZNF230, RPS6KA3, ACAD10, ZSWIM6, NAGK, PLEKHM1, SPAG4, DSN1, RPP40, NDUFA13, PRDX2, ST7, OPN3, DNM1L, TPRN, SPMIP3, TMEM185B, IFT22, POLR1A, FYN, DNAJC10, H2AC20, ZBTB25, GSTM4, C5orf34, USP47, LSM11, ENTR1, TRIM38, HEMK1, STEAP1B, SLC1A5, STOML2, ANKRD13A, LONRF2, PHRF1, FAM219B, DSCC1, TBC1D22A, CSPP1, KIF9, GORASP2, ABHD12, TIFA, KLHDC4, KATNA1, TYK2, MACROD1, CKLF-CMTM1, RNF123, GET1, ZNG1E, DGCR6, TBC1D15, GATA2, SEC61G, IRAK1BP1, NDUFAF7, TIMM10B, TAF5, CR1L, EBP, POLR2L, CENPM, RREB1, E2F1, FAM185A, SLC39A3, SH3BP5L, CYRIB, FRS2, GLCCI1, STK26, SCRN3, DPY19L4, ITPR2, XRCC5, APMAP, IST1, MRPL38, FAM90A1, TATDN2, MRPL41, TAF1A, ABCF3, PLEKHM2, ABO, MRPL36, DNTTIP2, MBLAC2, FERMT3, COPG2, RNF41, ITPR1, COPS6, CAPN10, CLOCK, CENPT, MRPS15, COMT, ICAM3, UBA3, PON2, ZKSCAN5, BBC3, PPARD, TSPO, SLC25A46, CACYBP, NMNAT1, ERRFI1, SPRYD3, ZNF200, FAM53C, CRYZ, SPATA33, DYNLT1, PGAP3, SULT1A4, CPNE2, CYBRD1, ARMC7, C7orf25, RCBTB2, GGT7, ERMAP, ADSS1, ACADM, ZNF395, POLR2K, FGF22, OSBPL8, MCFD2, SMIM10L1, NKIRAS1, GABRE, KANK3, ITGA5, KATNBL1, ANKRD40, RBSN, NDUFAF3, MIER2, MAGEA12, LANCL2, ZC3H15, PBLD, WASHC5, AKR1C2, H4C12, TAF11L10, ICA1, FAHD2A, ZER1, DYRK1A, YBEY, MAP1LC3B, ZNF668, NIPBL, EOLA1, TCAP, TMEM267, KIF16B, SLC26A11, CYFIP1, HIC2, PRPF31, ZNF274, PSMC2, UBR1, PHF23, GFPT1, ZNF2, GPATCH11, QRICH1, PIP4K2C, TMEM184C, CWC25, PHLDA2, ACYP2, CPNE5, SUPT7L, SNAP23, ZCCHC3, P3H3, BRICD5, RNF19B, SPRY1, ARHGEF7, BCDIN3D, EDC3, MLEC, ID1, GPHN, PGRMC2, PLEKHF1, ING5, ZNF684, PSMG2, GOLGA6L2, ANXA1, MESP2, H1-4, KDM4A, SPMAP2L, MRAP2, CNTD1, PIGO, PDSS2, HIRIP3, MRPL22, TM9SF1, ITFG2, SYNCRIP, TP53BP1, LMNB2, ZNF837, DNAJC22, EPOP, CSAG1, CHCHD10, RND1, EIF4EBP1, CA13, KIFAP3, TMEM53, MT2A, MRGPRE, ZNF878, FKBP2, YWHAZ, VPS33B, SPA17, PPP3CC, ZNF598, RICTOR, LCMT2, POLE2, TMEM253, KDM5A, AMZ2, NEK9, AP1G2, RGS10, ERCC1, KRABD2, PEBP1, ZNF672, SMARCD3, ICAM1, ANTKMT, GFOD2, TMEM11, LYPD3, MRPL27, CDK5R1, AHNAK, ST3GAL5, CHPT1, SYPL1, FAM111A, HIGD2A, TMEM175, IER2, ZNF518B, BDH2, RAB19, TAF4B, DNAJC12, CUL9, WDR7, IFI27L1, PIH1D1, BLZF1, ISY1, CXCL2, MICALL2, TMEM158, P4HA1, KMT5A, POLDIP2, SLC61A1, TWF2, ZNF558, LDB1, PIP4P2, THTPA, PRICKLE3, PGM3, TMEM191B, PYROXD1, LSM8, UBE2Z, DUS2, THAP1, TSC22D1, CYSTM1, LEPROTL1, COX10, FAM241A, H1-3, BRD9, STRN4, MRFAP1, UBAC2, SUN1, KLHL20, SVBP, MYL9, SLC25A4, SLC39A1, SLCO4A1, CEP85L, ANKRD34A, PAPOLA, CTPS2, USF1, PPTC7, BMS1, SLC2A9, MRPL9, MAML1, ASCC1, H2BC8, MCEMP1, CACNB1, EIF4A2, LMBR1L, MAP3K2, PFDN2, ZC2HC1C, AKAP3, STK35, KDSR, MCUB, IQGAP3, EPS8, CD81, LAMA5, ZNF316, CHSY1, POMZP3, TRIM6-TRIM34, SLC25A17, CENPK, DDAH2, ZDHHC3, SIRAL1, EXOC3, SAGE1, FNTB, NAA40, KDM4B, TDP2, RTL8C, FUZ, FPGT-TNNI3K, SGSH, MCMBP, MAGEA2B, MFN1, CLSTN1, TEFM, CTCFL, THAP7, ISG15, DPEP2, B4GALT3, HEXA, CCDC142, ING3, ZNF607, TMSB10, CYB561D2, RCN2, ANAPC4, CLN3, MBD2, ACAA2, SCARB1, NR1H3, NAGLU, PLA2G4C, C1orf122, FSIP1, ZNF148, LMBRD2
